Gene lists read by software from the paper's tables and supplementary files (Rummagene). Names were converted to human gene symbols, whatever the organism studied; row order is not kept.

Genes (15): CCL2, CCL4, CD40LG, CXCL1, DKK1, EGF, HBEGF, HSPB1, IL1RN, MMP12, OLR1, PDGFB, PLAUR, RETN, TNFSF14
Column: main.nxml--HUGO_Designation
Caption: p(FDR) <0.05, of 14 of the gradients observed before balloon dilation are detailed in **Table 1**  Gradients Detected Across Atherosclerotic PlaquesBefore balloon dilationOLR1EGFIL-16CD40LGCXCL1TNFSF14CXCL5/6PDGFBIL-8IL1RNRETNDKK1PLAURCCL4HBEGFAfter balloon dilationHSPB1MMP-12CCL2

Paper: PMC6058996
